Paper: PMC3766266 (part 69 of 105)
Gene lists read by software from the paper's tables and supplementary files (Rummagene). Names were converted to human gene symbols, whatever the organism studied; row order is not kept.

Column: 1476-4598-12-70-S6.xlsx-c2_all_v3_1_symbols_7ARACNE_FAe-Unnamed_197
Genes (535): AASDHPPT, ABHD17C, ACADSB, ACAN, ACBD5, ACTR2, ADCY1, ADGRG1, AIF1, AKAP10, AKT3, ANGPT1, ANKRD17, ANXA7, APH1B, AQR, ARF1, ARF3, ARFRP1, ARG2, ARHGAP23, ARHGAP6, ARHGEF6, ARL5A, ARL6IP6, ARSB, ATF7, ATP2A1, ATP2B4, ATP5MGL, BAIAP2L1, BARD1, BCL2L1, BCL2L11, BCL3, BCLAF1, BLM, BMAL2, BNC2, BRAF, BRD3, BRD8, BRF1, C2, C22orf39, C2CD2, C7, CACNA1G, CALD1, CAMK2N1, CAPG, CAPN15, CAPN2, CAPN9, CASK, CBFB, CBX1, CCKAR, CCL14, CCNDBP1, CD248, CD38, CD74, CD83, CD8B, CDC14A, CDC23, CDC37, CDC42, CDCA7, CDCA8, CDH1, CDH13, CDK5, CENPU, CER1, CERS6, CGB5, CHCHD4, CHD7, CHEK1, CHMP2B, CHRNA3, CHST7, CIITA, CLEC10A, CLIP1, CLPTM1, CMPK1, COL4A3, COL6A6, COPS5, COXFA4L3, CPAP, CPNE3, CPSF6, CRB1, CRIP1, CRYAB, CSF3R, CSTB, CSTF2T, CXCL10, CXCL11, CXCL2, CYB5B, DCBLD2, DDR1, DDX18, DDX42, DEFB131A, DGKD, DHDDS, DIS3L, DMD, DNAJA1, DNAJC6, DNM2, DNMT1, DOCK11, DOLK, DPM3, DPT, DPY19L1, DUS3L, DUSP16, DUSP26, DUSP4, DUSP7, E2F4, EDN3, EGFR, ELANE, ELOA, ELOVL2, ENAH, ENTPD5, EPCAM, EPHX3, EREG, ETF1, ETS2, EXOSC9, FAHD1, FAM110C, FAM78A, FBL, FBP1, FBXW11, FCMR, FNTA, FOSL2, FOXM1, FOXO1, FOXP2, FOXP4, FUCA1, GABARAPL1, GALC, GALNT10, GASK1B, GATA1, GBP1, GET1, GHDC, GIT2, GJA4, GK, GLB1L2, GLCCI1, GLRX, GM2A, GMNN, GNAO1, GNAQ, GNB1, GNB4, GPI, GPR143, GPRC5B, GRM3, GSTM2, GSTO1, GTF2B, GUCY1A1, GUCY2D, H1-5, H2AJ, H2AZ2, H2BC11, HADHB, HAVCR2, HAX1, HCLS1, HEG1, HELLS, HERPUD2, HEY1, HID1, HIKESHI, HIPK3, HK2, HLTF, HMGB3, HMGN4, HOXB13, HR, HS6ST1, HSD17B10, HSD17B12, HSD17B2, HSPA13, HSPA4, HSPA4L, HSPB2, HTR1E, IAH1, IDH1, IDH2, IFI44L, IFITM2, IFNA13, IGF1, INHBA, INKA2, IQGAP1, IRF8, ITGAE, ITGB5, ITIH3, ITPK1, ITPR1, IVNS1ABP, JADE2, JOSD1, JRK, JUN, KCNE5, KCNJ3, KCNQ1, KCTD7, KEAP1, KLHDC8B, KLHL24, KMT2A, KRT14, KRT16, KRT6C, LAMP2, LAP3, LAPTM4A, LARS1, LCAT, LHX2, LHX6, LIMCH1, LPGAT1, LRP4, LSM4, LXN, LYPD3, LZTS2, MACROH2A1, MANEAL, MAP1LC3B, MAP2K3, MAPK13, MARK2, MBD2, MCL1, MCM3, MCM4, MCM6, ME1, MED28, MEN1, MEOX1, MET, METTL13, MFRP, MMAA, MRPS34, MSR1, MTHFD1L, MUC3B, MUC6, MYB, MYO5A, NBEAL2, NCAPD3, NDRG3, NDUFB2, NEBL, NMI, NPLOC4, NPSR1, NR4A2, NSD2, NT5E, NTRK3, NUDT2, NUP35, NXN, OCA2, ODAD4, ONECUT1, OR52E6, OR8B12, OR8K5, OTP, P2RX2, P2RY2, PAIP2B, PAK1, PARVA, PAX8, PBX2, PCDHGA7, PCK2, PCMTD2, PCNX4, PDE5A, PDE8A, PDHB, PDLIM4, PER2, PERP, PEX26, PFKFB2, PGM1, PHB2, PHLDA1, PHLDA3, PHLPP2, PIAS1, PITX2, PLAAT2, PLBD2, PLCG1, PLEKHM2, PLEKHO1, PLTP, PLXDC1, PLXNA2, PLXNB2, PMF1, PNN, PNRC1, POLA1, POLB, POLD1, POLDIP3, POLI, POLR1B, POLR2A, POLR2H, POSTN, POU5F1, PPARA, PPBP, PPP3CB, PREB, PRKCE, PRKX, PRMT2IP, PRMT5, PRR3, PSMD11, PSME1, PTDSS1, PTGER4, PTPRCAP, PUM2, PYY, QSOX1, QTRT1, RAB3A, RAB3IL1, RAE1, RAI1, RALBP1, RBM39, RBPJL, RCL1, REV3L, RGS4, RGS9, RHOBTB1, RIPK4, RNASEL, RNF26, RNF38, RNF41, RPL11, RPL3, RPLP2, RPP38, RPS2, RPS23, RPS27, RPS6, RREB1, RRP7A, RTN4, RUBCNL, S100A10, S100A4, SACK1H, SAMD13, SAMM50, SCAMP2, SCAP, SDAD1, SDC1, SEC24A, SEMA3C, SEPTIN10, SERPINE2, SERPINF2, SFN, SGK1, SGO1, SIRT1, SIX1, SIX3, SKP2, SLC10A2, SLC14A1, SLC15A4, SLC1A1, SLC1A3, SLC22A3, SLC22A4, SLC24A3, SLC25A17, SLC26A8, SLC30A3, SLC38A5, SLC52A2, SLC6A5, SLC7A11, SLPI, SMC5, SMG1, SNX7, SOCS2, SOX21, SPARC, SPRING1, SPTBN2, SQOR, SSX2IP, ST8SIA6, STAB1, STMN1, SYNCRIP, TACO1, TAF12, TAGLN, TAGLN3, TCEAL9, TCERG1, TCF20, TCN1, TERF1, TESC, TEX10, TGFBI, TIMM8B, TLE3, TLE4, TLK1, TMC3, TMED8, TMEM171, TMEM184C, TMF1, TNFAIP6, TNFRSF4, TNFSF9, TNMD, TOB1, TOP3A, TPI1, TPM4, TPR, TRAF3IP2, TRIM21, TRMT1, TSPAN7, TSPYL2, TTC38, TTK, TUBA4B, TWF1, TXNIP, TYMP, UBE2D2, UBE2N, UBE2Q2, UBE2R2, UBTD2, UCP1, UGT2B10, UPP1, UQCC4, USE1, USP1, UTP25, UXS1, VAMP2, VDAC1, VGLL1, VPS13C, WASL, WFDC2, XRCC2, YKT6, YWHAG, YWHAH, YY1AP1, ZBED8, ZBTB16, ZC2HC1C, ZER1, ZFP36, ZFP82, ZNF277, ZNF335, ZNF649, ZNF689, ZNF787, ZNF791, ZSCAN16, ZYG11B

Column: 1476-4598-12-70-S6.xlsx-c2_all_v3_1_symbols_7ARACNE_FAe-Unnamed_198
Genes (530): AAMP, ABHD17A, ABI1, ABL2, ABLIM1, ABLIM3, ACSL1, ACTN1, ADAMTS2, ADAT3, ADCY3, ADD1, ADGRB1, AGA, AKAP9, ALPL, AMACR, AMHR2, ANGPTL6, ANKRD11, ANKRD13A, ANXA6, AP3M2, APLN, APLP1, AQP8, ARAP2, ARFGAP1, ARHGAP12, ARHGAP30, ARID5B, ARIH1, ARL4C, ARPC4, ARRDC4, ARSD, ASF1A, ATF3, ATP2A2, ATP6AP1, ATXN7, AVP, B4GALT5, BAZ2A, BBS4, BCAP31, BCAR1, BCL10, BCL3, BEX3, BEX4, BMPR1A, BRIP1, BTBD3, BTD, CA12, CACNA2D2, CACNB2, CAD, CALU, CAPG, CASP2, CAT, CAVIN3, CBX1, CBX7, CCDC149, CCDC59, CCDC97, CCKBR, CCL2, CCN2, CCR7, CD164L2, CD3G, CD58, CD74, CD9, CDC20, CDKN3, CEBPZ, CENPF, CENPN, CEPT1, CFAP300, CFLAR, CHRM2, CIAO3, CIITA, CNN2, CNNM4, CNOT6, CNTNAP3, COL4A2, COMT, COPZ2, COQ8A, CORO1A, COTL1, CRTAC1, CS, CTH, CTSA, CTSD, CTSG, CTSL, CUL4B, CX3CL1, CXCL12, CYB5A, CYP4B1, CYP4F3, CYREN, DAPK1, DDB1, DDIT3, DDO, DDX11, DDX51, DEK, DEPP1, DGCR2, DHFR, DHRS11, DHRS3, DHX30, DICER1, DNAH1, DNAJA4, DNAJB9, DNM3, DNTT, DOK7, DSG3, DTX3, DUSP10, DUSP12, DUSP6, E2F1, EEF1A2, EFCAB6, EGF, EGLN1, EHMT2, EIF3K, ELK3, ELMOD1, ELP3, EMB, EMC10, EMX2, ENG, ENOX1, EPB41L4B, EPHA2, ERG28, ESAM, ESYT3, ETS2, ETV3, EXOSC5, FAM162A, FAM3B, FAXC, FBL, FBXO32, FBXW8, FCRL2, FEN1, FGD3, FGFBP1, FHL2, FIG4, FIGN, FILIP1L, FITM2, FJX1, FKBP14, FLT1, FOXA2, FOXM1, FUS, G0S2, GABRP, GADD45A, GADD45B, GADD45G, GAL, GALNT10, GALNT12, GBA2, GCHFR, GDNF, GINS1, GIT2, GLRA2, GLS2, GM2A, GMPR, GNAI1, GNB3, GNLY, GOLGA2, GOLT1A, GPC4, GPR26, GPX7, GRHPR, GRIN3B, GSTM3, GTF2F2, GTSE1, GXYLT2, GYG2, GZMA, H4C13, HADH, HAT1, HAUS7, HDAC6, HID1, HINT3, HLA-DPB1, HLF, HOXB5, HSF1, HSPB1, HSPH1, ICAM3, IDH2, IER2, IFT27, IGSF9, IKZF1, IL16, IL1RAP, IL4I1, INA, INPP4B, IQGAP1, IRF1, ITGA6, ITGA9, ITGAL, ITGB4, ITIH1, ITPR1, ITPR2, KBTBD12, KCNE3, KCNH2, KDM1A, KIF15, KIF18B, KIF2A, KLC1, KLF1, KLF2, KLK11, KPNA4, KRAS, KRT81, KRTAP21-1, LAMA4, LAMB2, LDAF1, LDHA, LDLR, LEF1, LEPROT, LHB, LIMS1, LPAR2, LYRM1, MACIR, MAML3, MAOA, MAP2K2, MAP2K4, MAP3K14, MAPK7, MAPKAPK2, MAPRE1, MBNL1, MC4R, MCM5, MECOM, METTL26, MFAP3L, MGAM, MIF4GD, MITF, MPHOSPH6, MRC1, MRPL23, MRPL46, MT1G, MTF2, MTHFD2, MTRR, MUC7, MYBPC3, MYC, MYLK3, MYO1D, MYO3B, MYO7A, MYRF, N4BP2L2, NCBP1, NCKAP1L, NCOA1, NDUFA9, NECAP2, NEK3, NEMF, NINJ2, NIP7, NLE1, NLGN3, NMT2, NOS3, NR2C2, NSD2, NSUN2, NTAN1, NUDCD2, NUDT11, NUP37, OBI1, OLFM1, OR10G8, OR52E8, OR5T2, OR7C1, OR8K3, ORC1, OSBPL3, OSCP1, OSTM1, PAK1, PAK2, PARPBP, PCBD2, PDCD2L, PDE4DIP, PDIA3, PECAM1, PGCKA1, PGRMC2, PHB1, PID1, PIERCE1, PIP5K1B, PLA1A, PLA2G3, PLAAT3, PLEK, PLEKHB1, PLEKHG3, PLIN2, PLK3, PLOD2, PLPPR2, PLPPR4, PLXND1, PMAIP1, PMS1, PNRC2, POFUT1, POLA2, PPARD, PPIF, PPIL6, PPP1R10, PPP1R8, PPP1R9A, PRAME, PRC1, PRELID1, PRIM1, PRKACB, PRKCH, PRMT8, PRPF8, PSMA3, PSME2, PTPN6, PYCARD, RAB2A, RAF1, RANBP1, RANBP2, RASAL2, RASGRP1, RASSF10, RCBTB2, RGS12, RHBDL3, RHOF, RIDA, RIMS2, RIPK2, RNASE2, RNF141, RNF5, ROCK1, ROPN1B, RPA3, RPL14, RPL27A, RPL8, RPS24, RPS27A, RPS6KA2, RPS7, RPUSD2, RRAS, RRBP1, RUNX2, S100A6, S100A7A, SCAF4, SCARB1, SCEL, SEC23IP, SEMA3A, SERPINF1, SESN1, SETD4, SF3B4, SHANK3, SHISA2, SHMT2, SIAH2, SIK1, SKIL, SLAIN2, SLC12A4, SLC1A7, SLC24A1, SLC35A1, SLC37A4, SLC38A10, SLC5A3, SLC67A2, SLC7A7, SMARCD3, SMCHD1, SMIM14, SNRNP27, SNTB2, SORL1, SOX30, SP140L, SPOUT1, SPRTN, SPTBN1, SRC, SRRM2, SSH1, ST13, STEAP2, STK33, STMN1, STRBP, STX3, SUMF1, TACC2, TAF1C, TBC1D13, TECR, TFPI, TFPI2, TGFBR2, TGM2, THBD, TIA1, TJP2, TLK2, TLR2, TM2D3, TMED1, TMED4, TNFAIP1, TNFAIP8, TNFRSF17, TNRC6A, TOB1, TOE1, TRAFD1, TRANK1, TRAP1, TRAPPC14, TRIL, TRIM21, TRIP12, TRPC4, TTC13, TTC39A, TTF2, UAP1, UBE2V2, UBR2, UCKL1, UFM1, UMPS, USP32, USP6NL, VIM, VPREB1, VSIR, WBP1L, WHR1, WIZ, WNT16, YES1, ZBED1, ZBTB20, ZCCHC7, ZDHHC5, ZFPM2, ZHX2, ZKSCAN1, ZKSCAN3, ZNF22, ZNF365, ZNF394, ZNF416, ZNF655

Column: 1476-4598-12-70-S6.xlsx-c2_all_v3_1_symbols_7ARACNE_FAe-Unnamed_199
Genes (532): AASDHPPT, ABCA9, ABCC1, ABCF2, ABHD8, ABI3BP, ABL1, ACOT7, ACSM2A, ACTA2, ACTB, ACTN2, ADAM22, ADCY7, ADD3, ADGRB2, ADIRF, ADSS1, AGL, AGPAT3, AGPAT5, AIDA, AKR1C3, AKR7A3, AKT1, AKT1S1, AKTIP, ALDH8A1, ALDOC, ALX3, ANKRD17, ANTXR1, ANXA5, AP1G1, AP2S1, AQP4, ARHGEF6, ARIH2, ARMCX2, ARSB, ASB9, ASCC1, ATP11B, ATP2A3, ATP5F1E, ATP5MC3, ATP6V0A1, ATP6V1C1, ATP8B2, AUTS2, AVPR1A, BAX, BBS7, BCKDK, BCL2, BNIP3L, BOC, BOD1L1, BRD3, BSG, BST1, C11orf68, C1orf115, C3AR1, C8G, CABIN1, CABP7, CACNA2D1, CACYBP, CADM3, CAMKK2, CAPZA2, CASP3, CCDC28A, CCDC71, CCL24, CCS, CCSAP, CD14, CD164, CD28, CD9, CDC123, CDC14B, CDC42EP3, CDC6, CDH1, CDH6, CDH8, CDK14, CDK17, CDT1, CENPA, CENPC, CENPV, CEP55, CETP, CFAP126, CFAP65, CGB8, CHCHD6, CHST5, CHSY1, CIITA, CITED2, CKAP4, CLCN3, CLN5, CLTB, CMTR1, CNTN2, COL16A1, COL6A1, COLGALT1, COLGALT2, COQ2, CPEB3, CPXM1, CRABP2, CRISPLD2, CRYBB2, CSF1, CSHL1, CSTB, CTCF, CTSV, CTTN, CWH43, CYCS, CYP4A11, CYP4F12, CYRIA, DAB2IP, DAD1, DBR1, DCP1B, DDIT4, DDX3X, DDX54, DEGS1, DGKA, DMD, DMPK, DMTF1, DPP9, DPYSL2, DRG2, DTYMK, DUT, ECE2, EDN2, EGR3, EHD1, EHMT2, EIF1B, EIF3J, EIF4A1, ELOB, ELOVL6, ERLIN1, ERP27, ETNK1, F3, FAM117A, FAM171A1, FAS, FCN3, FGG, FKBP4, FOXK2, FSCN1, FXR1, FYN, FZD10, FZD6, GAS7, GBP3, GCH1, GCSH, GDA, GEMIN2, GFOD1, GINM1, GIT1, GIT2, GLRA1, GMDS, GNA11, GNAI1, GNS, GOLT1B, GOSR2, GOT1, GPR87, GRINA, GRSF1, GSTM1, GSTM2, GSTT4, GUCA1A, GULP1, H3C10, HADH, HAUS6, HEBP2, HELZ, HELZ2, HGFAC, HINFP, HIPK1, HIVEP3, HMG20B, HMGCS1, HMOX2, HOPX, HOXA6, HP1BP3, HPX, HSPA13, HSPA2, ICOSLG, ID3, IFIT3, IFNA14, IFT80, IFTAP, IGF2, IGFBP2, IGFBP6, IL6, ILDR2, ING1, ING2, INHBC, INTS1, INTS2, INTS8, IRAK3, IRF7, IRF8, IRX1, IRX2, ITPR3, ITPRID2, JAGN1, JPT1, KALRN, KAT2B, KBTBD3, KCNQ5, KDM3B, KIF1C, KIF3C, KL, KLF3, KLF6, KLF9, KLHDC8A, KNOP1, KNTC1, L1CAM, LAMA4, LAPTM4B, LDLR, LGALS8, LGALSL, LHB, LHCGR, LPGAT1, LRG1, LRRC41, LRRN2, LRRTM4, LSM3, LYAR, MAN1A1, MAP2, MAP3K13, MAP4, MAPKAPK3, MCM3, MDH1, MDM2, MEF2A, MGAT4B, MKX, MLLT1, MMP9, MRE11, MRPL13, MRPL19, MRPL41, MRPL52, MS4A4A, MTA1, MTG1, MYBL1, MYH11, MYO10, MYO1C, N4BP2L1, NALCN, NCAM1, NDC80, NEDD4, NEUROG3, NFKB2, NIFK, NLRP1, NOD2, NOTCH1, NPTX2, NSF, NSG2, NUP160, OPN3, OR10G9, OR2H1, OR52E4, OR8H1, OR8K1, OR8U1, OTULINL, P2RY2, PAEP, PAQR5, PCDH10, PCDHB10, PCMTD2, PDCD10, PDE3B, PDPK1, PDZK1IP1, PEX39, PGM2L1, PIK3CA, PIK3R4, PIKFYVE, PIM2, PLEC, PLOD2, PLPBP, PLXDC2, PMAIP1, PMP22, POLE2, PPP1R12A, PPP2R5D, PSMB9, PTGES, PTH1R, PTPN1, PTPN12, PTPRA, PTRH2, PXMP4, PYM1, QKI, RAB15, RAB6C, RAC2, RACK1, RAD54L2, RAP1GAP, RARRES1, RASGRF1, RASSF1, RBM33, RBM5, RBMS3, RCC1, RCC2, RHOBTB1, RHOBTB3, RHOV, RNF207, RNFT1, RORC, RPL10A, RPL23, RPL7, RPS10, RPS17, RPS28, RPS8, RRAS2, RUSC1, S100A8, S100B, SACK1D, SAMD4A, SCD, SCN1B, SEC24D, SEH1L, SELE, SELENOW, SEMA4D, SESN1, SETD7, SFPQ, SH2D4B, SHROOM3, SIGLEC6, SIKE1, SIM1, SKAP1, SLC10A6, SLC18A2, SLC19A1, SLC19A3, SLC25A20, SLC25A41, SLC27A3, SLC2A3, SLC31A1, SLC33A2, SLC39A6, SLC39A7, SLC4A1, SLC68A1, SLC6A9, SLC9A6, SLC9A8, SLFN11, SLIT3, SMARCA4, SMC1A, SNX5, SOCS3, SOX9, SP1, SP100, SPAG9, SPARC, SPATA20, SPC25, SPDL1, SPIRE1, SPTLC2, SRPX, SRSF7, SSH1, SSRP1, ST8SIA5, STAT1, STAT5B, STBD1, STEAP4, STK17A, STX1A, SULF1, SULT1C2, SYDE1, SYTL5, TAF1B, TANC1, TANC2, TAT, TBCEL, TCEAL9, TCF3, TCF7, TDP2, TENT4B, TERF1, TFDP1, TFPT, TGFBI, THEM6, THOC1, THOC5, TIMM10, TIMM17B, TIMM21, TKT, TLE4, TLK2, TLR2, TMC5, TMEM126A, TMEM94, TOB1, TPBG, TPD52, TRAM2, TRAPPC3, TRIM2, TRIP13, TRMT5, TRNP1, TSC22D1, TTC17, TTC9, TUBA1A, TUBA1B, TXNDC12, UBASH3B, UBE3A, UBE4A, UBXN7, UGDH, UGT2A3, USP13, USP14, USP7, VARS1, VAV1, VCAM1, VPREB3, WDFY3, WNT5A, WSB1, XBP1, XKR8, XPA, XRCC5, ZBED3, ZBTB33, ZCWPW2, ZEB2, ZFP3, ZFX, ZIC2, ZIK1, ZMAT4, ZNF230, ZNF337, ZNF516, ZNF85, ZSCAN26, ZSWIM4

Column: 1476-4598-12-70-S6.xlsx-c2_all_v3_1_symbols_7ARACNE_FAe-Unnamed_200
Genes (508): ABAT, ABCC5, ACACB, ACAP2, ACBD3, ACTA2, ADAMTS9, ADCK2, ADD2, ADGRG1, ADI1, ADIPOR1, ADNP2, ADRB2, AFAP1, AGL, AGPAT2, AIMP2, AJM1, AKR1B10, ALDH3B1, ANGEL2, ANKRD1, ANKRD27, ANP32E, AP4M1, ARHGAP22, ARLN, ARMC3, ARMCX1, ASXL1, ATF3, ATF7IP, ATM, ATP10A, ATP2B2, ATP2B4, ATP5F1A, ATP5F1C, ATP6V0E2, ATXN1, AURKA, AVPR1B, BANK1, BATF2, BBS2, BCKDHB, BCL11A, BSG, BSND, BTN2A2, BUB1B, C1GALT1, C6orf136, CA10, CACNB1, CALCRL, CAMKK2, CAPS2, CARTPT, CASK, CBARP, CCDC69, CCDC80, CCL2, CCL3L3, CCN1, CCNE2, CCNH, CCR8, CD2, CD28, CD53, CD72, CDC25B, CDC42EP2, CDCA3, CDH11, CDK5RAP2, CDK9, CDKAL1, CDKN1C, CDKN2B, CEBPG, CENPU, CEP162, CFAP68, CHMP5, CHST12, CILK1, CISD2, CLBA1, CLDN1, CMA1, CMTM7, CNBD2, CNN1, COCH, COL1A1, CPA2, CPSF4L, CPT1B, CRIM1, CRYAB, CRYGC, CRYM, CTSH, CTSL, CUL5, CXCL11, CXCR3, CYFIP1, CYP24A1, DCBLD1, DCLRE1A, DCTN4, DDX21, DEPDC5, DISC1, DMRT1, DNAJC21, DNAL1, DNTTIP2, DOK1, DOK4, DPPA4, DTL, DUSP8, DUT, DYNLT3, EEF1B2, EFHD1, EFNA4, EFNB2, EIF3J, ELAVL4, ELL, EME2, EMP2, ENTPD1, EPCAM, EPS8L2, ERMP1, ETNK1, EVI2B, EZH2, F2RL3, FABP7, FAM228A, FAM76A, FBXO44, FCER1A, FCER1G, FGA, FGFR3, FH, FMO1, FN1, FNTB, FOXO3, FXR1, GABARAPL2, GABBR1, GABRG2, GAS6, GCSAML, GEMIN6, GGA1, GGN, GINS1, GJD2, GLI2, GNG7, GNL2, GOLGA4, GPC5, GPC6, GPR142, GPR65, GPR84, GPRASP1, GRK6, GRM1, GSDMD, GSTK1, GSTO1, GTF2B, GTPBP10, GUCY1B1, HARBI1, HERC2, HES3, HIGD1A, HIP1R, HK2, HKDC1, HMOX1, HOXB9, HSD17B4, HSPA4L, HTR1A, IFIH1, IGFBP6, IL33R, IL4R, INPP5F, INSR, IRF2, IST1, ITGA8, JAK2, JUN, KCNG1, KCNH1, KCNK1, KCNK5, KCTD12, KDM5D, KHDRBS3, KIF11, KIF1B, KIF5A, KIRREL1, KLF9, KLHL29, KLK9, KNDC1, KRT14, KRT4, KRTCAP3, LAD1, LAGE3, LASP1, LDB1, LGALS1, LGALS8, LIN28B, LIN37, LIPC, LMO2, LONP2, LPA, LRPAP1, LSM1, LSP1, LTK, LVRN, MAD2L1, MAGED2, MAL2, MALL, MANEAL, MANF, MAP2K4, MAP4K5, MAPK8IP3, MARCHF10, MARCO, MAT2A, MCF2L2, MCM4, MCTS1, MDFIC, MDH2, MED16, MEST, MET, METTL13, MGAT1, MICAL2, MID1IP1, MLH1, MLKL, MMP16, MRPL1, MRPL3, MSH2, MTCL1, MTF2, MX2, MYBL2, MYBPC2, MYH8, MYL7, MYO7A, NADK, NAMPT, NCBP2, NCKAP1L, NDP, NDUFS1, NEBL, NHSL2, NIBAN1, NIPAL3, NKTR, NOP16, NPC2, NPTX2, NRARP, NSUN5, NT5E, NUAK1, NUP155, NUP85, NUP93, OBSCN, OPA1, OR10S1, OR56A3, OR6T1, OR8K3, OSBPL5, OTUB2, OTUD6B, P2RX1, PACSIN2, PAFAH1B1, PALM2AKAP2, PARP14, PAX6, PCDHB2, PCK1, PCNX1, PEX1, PEX7, PFKL, PFKP, PFN1, PHKA2, PHLDA1, PHLPP1, PHYH, PI4KA, PIK3CG, PIK3IP1, PLA2G1B, PLA2G4C, PLEKHB2, PLEKHF2, PLPP4, PML, PMVK, POLD1, POLE3, POLR1F, PPL, PPM1B, PPP1CB, PPP1R9A, PPP2R5E, PRKAR1A, PRKAR2A, PRPS2, PRRC2C, PSMA5, PSMB6, PSMF1, PTGFRN, PTPN5, RAB2A, RAB38, RABAC1, RAP1B, RASD1, RASGRF2, RAX, RBBP7, RBM5, RBMS3, RET, RGS14, RGS16, RGS19, RGS3, RHOBTB1, RIC8B, RIDA, RIOX2, RIT2, RMND1, RPL10, RPL35A, RPS25, RPS29, RPS9, RRAD, RRP12, RRP9, RSAD2, RTL5, RUNX1, S100A10, S100A4, S100A7, S100P, S100PBP, SAMD4A, SAP25, SARAF, SCAMP5, SCN7A, SCNN1B, SCUBE2, SDR16C5, SEC16A, SELL, SELP, SEMA6D, SERPINB7, SERPINF1, SESTD1, SGPL1, SH3BP2, SH3GLB1, SIAH1, SIRT1, SLC16A14, SLC16A4, SLC1A7, SLC25A13, SLC25A15, SLC26A2, SLC30A1, SLC31A1, SLC3A2, SLC40A1, SLC4A3, SLIRP, SMC1A, SMIM3, SNN, SNTA1, SNX6, SOX9, SPAG7, SPRY2, SPTLC3, SRR, STK24, STOM, SUCO, SUOX, SUZ12, SV2A, SV2B, SYNCRIP, TAF15, TAF1A, TAF1D, TAOK1, TBL1X, TCF25, TGIF1, TGIF2, TIMP2, TIMP3, TJAP1, TLCD4, TLN1, TMEM184B, TMEM200A, TMEM63C, TMEM64, TMEM86A, TMPO, TNS1, TOP2A, TOX3, TP53, TP53INP2, TPD52L2, TRAF3IP2, TRIP13, TXNL4A, TXNRD1, TYMS, UBAC1, UBD, UBE2E1, UBE2N, UBR2, UBR4, UBR7, UBXN4, USP29, VANGL2, VEGFC, VHL, VPS29, WASF1, WASF2, WASHC4, WDHD1, WDR19, WDR33, WDR35, WDR4, WLS, YPEL5, YWHAB, ZBP1, ZBTB16, ZDHHC6, ZKSCAN1, ZMIZ2, ZNF180, ZNF496

Column: 1476-4598-12-70-S6.xlsx-c2_all_v3_1_symbols_7ARACNE_FAe-Unnamed_201
Genes (508): A2M, AADAC, ABCA8, ABCC5, ACAD9, ACO2, ACOT13, ACTR2, ACYP1, ADA, ADAMTS19, ADAMTS2, ADAR, ADCY9, ADGRL2, ADRA2A, ADRB2, AGO1, AKR7A3, ALCAM, ALK, ALOX5AP, ALX3, AMD1, ANKRD12, ANKRD22, ANKRD33B, ANTKMT, ANXA2, AOX1, AP1B1, AP1G2, APP, ARHGEF2, ARMC8, ARMCX3, ARPP19, ATF2, ATP2B3, ATP5ME, B3GALT5, BBIP1, BDH1, BDNF, BHLHE41, BIRC5, BLMH, BMS1, BPNT2, C1R, C22orf39, C2CD2, C6orf62, CABP2, CACNG8, CALD1, CAMSAP2, CAND2, CAPN12, CAPN7, CASP9, CAST, CAVIN3, CCDC71L, CCL2, CCL5, CCNB1, CCNH, CD19, CD2BP2, CD300A, CD3E, CD63, CD69, CD82, CD84, CDC25A, CDC34, CDCA3, CDCA7L, CDIP1, CDKN2D, CDON, CEBPA, CELSR2, CENPF, CENPV, CHAF1B, CHRNA1, CIC, CKAP2, CLPX, CMKLR1, CNDP2, CNOT12, CNOT2, CNOT8, COL11A1, COL4A4, COMT, CPOX, CREM, CSF3R, CSK, CSRNP3, CTC1, CTNNA1, CTNNAL1, CTSC, CX3CL1, CXCL8, CXCR4, CYC1, DCBLD2, DDOST, DDX27, DERA, DGKI, DIMT1, DIPK1A, DLL1, DNA2, DNAAF3, DNAJB2, DNAJC16, DNM3, DNTT, DPF3, DPP7, DPYSL2, DSC2, DUOX2, DUSP7, DYNLT3, ECI1, EDN1, EGFR, EGLN1, EGR1, ELOC, EMG1, ENHO, ENO1, EPDR1, ERF, ERG28, ERGIC2, ESRP1, ETFRF1, EVA1C, F2R, F7, FAM114A1, FAM221A, FARSB, FASTKD3, FAT1, FEM1C, FGB, FGF4, FGG, FHL5, FNTA, FOSB, FOXJ2, FOXRED2, FSCN1, G0S2, G3BP2, GABRB1, GADD45B, GALR1, GAMT, GATA2, GATAD1, GGA1, GGT5, GHR, GIMAP5, GIT1, GJA1, GJB3, GK2, GLIPR2, GLP2R, GLRB, GLRX, GNAS, GNPTAB, GOLM1, GPM6A, GRB10, GRID1, GRIK3, GRN, GRTP1, GSK3B, GSPT1, GUCA1C, GZMA, H2AC13, HACL1, HCAR3, HECA, HESX1, HGSNAT, HIC2, HIRA, HLA-C, HLA-DMA, HLA-E, HMGA1, HMGCS1, HNF1B, IBTK, ID1, IER2, IFIT3, IFNA16, IFNG, IFRD2, IL1R1, IL32, ING4, IRAK2, IRF6, IRX3, ITGB5, JADE2, JPH1, JPT1, JUNB, JUND, KARS1, KAT6B, KCNMB1, KDM3B, KIF1A, KIF3A, KIF5B, KIF5C, KLB, KLF9, KLHL24, KLK8, KPNB1, KRT33A, KRTAP17-1, LBR, LCP1, LDLR, LETM2, LHFPL6, LIFR, LIMA1, LIPE, LMAN2, LOXL2, LRP8, LRWD1, LSS, LTB, LUC7L3, MAP4K5, MARCHF5, MC1R, MCAM, MCM7, ME2, MED23, MEF2C, MEOX2, MERTK, MGLL, MICAL2, MIPEP, MKKS, MLLT3, MMP8, MNT, MRPL40, MRPL46, MRPS11, MSN, MSX2, MT1X, MTAP, MYC, MYO6, MYOG, NAIP, NAV2, NDUFA5, NECTIN3, NEK11, NFKBIE, NID2, NOCT, NR3C2, NRDC, NRG2, NRXN2, NSD2, NUP155, NUP93, NXNL2, OMD, OR10A6, OR10S1, OR6T1, OR8J1, ORC2, OSBPL1A, P2RY14, P3H4, PAK1IP1, PARP12, PATZ1, PBX1, PCDH7, PDAP1, PDCD4, PDGFRB, PDHX, PFKFB3, PGAM1, PGM3, PHLDA1, PIEZO2, PIGF, PIK3R1, PKM, PKN1, PKP4, PLAGL2, PLBD1, PLEKHB2, PLOD3, PLPP5, PMAIP1, PODXL, POLD4, POLE2, POLR2A, POU2F1, PPHLN1, PPY, PRCC, PRDX1, PRIM2, PRKCH, PRKD3, PRPF40A, PRR16, PRTN3, PRXL2A, PSENEN, PSMA3, PSMB11, PSMC3IP, PSMD6, PSMF1, PTDSS1, PTGS2, PTPRCAP, QPCT, RAB10, RAB28, RAB30, RAB33A, RAB40C, RACGAP1, RALBP1, RAP1GDS1, RAP2A, RB1, RBM4B, RBPJ, RFC4, RGN, RGS2, RHOB, RHPN2, RIPOR1, RLN2, RNASE4, RNF170, ROR1, RPL22, RPL28, RPS10, RRAS, RRM2B, RSF1, RSL24D1, RSRC1, RUNX1, RUVBL2, S100A2, SBSPON, SDC4, SEC61G, SEC63, SELPLG, SEMA3B, SEMA3C, SERPINA1, SERPINB3, SERPING1, SERPINI1, SF3B4, SH3BP5, SHC1, SLBP, SLC16A3, SLC25A51, SLC25A53, SLC30A9, SLC8B1, SLCO2A1, SMAD7, SMARCD2, SMC2, SMC5, SNN, SNRPE, SP3, SPG7, SPNS1, SRF, SRRT, SRSF4, SRSF7, SSBP2, ST6GAL1, ST6GALNAC4, STAR, STK11, STXBP1, SUB1, SYNCRIP, SYT7, TAF9B, TAPBP, TATDN2, TBX5, TCEA1, TCEAL9, TCIM, TDRD1, TECPR2, TERF1, TESC, TEX12, TFAM, TFDP2, TFPI, TGDS, TGM2, THUMPD2, THYN1, TJP1, TK1, TLE5, TMBIM1, TMEFF1, TMEM116, TMEM200B, TMEM214, TMPO, TNC, TNFAIP3, TRAF3IP3, TRAPPC5, TRIM6, TRIO, TRIOBP, TRMT10C, TRMT11, TRNT1, TRPV6, TRUB2, TSEN34, TSHZ1, TSHZ2, TSPO, TTLL1, TUBB2B, TWF1, UBE2C, VEGFB, VPS26C, VPS45, VSTM2A, VWC2, WDR74, WT1, WWTR1, XPOT, YPEL5, ZBTB16, ZBTB38, ZIC2, ZNF444, ZNF451, ZNF574, ZNF623, ZNF706

Column: 1476-4598-12-70-S6.xlsx-c2_all_v3_1_symbols_7ARACNE_FAe-Unnamed_202
Genes (518): AAK1, ABCD4, ABHD2, ACOT8, ACSL4, ADAM9, ADD3, ADGRL4, ADGRV1, ADH1C, AGFG1, AGMAT, AGPAT5, AGR2, AKT1S1, ALAD, ALDOC, ALKBH2, AMACR, AMIGO2, AMOTL2, ANP32E, ANXA7, APP, AQP9, ARAF, ARG1, ARG2, ARHGEF12, ASCL2, ASPA, ASS1, ATP13A3, ATP5MJ, ATP6V0C, ATP6V1B2, ATP8A2, ATPAF2, AURKA, AVPR2, BAALC, BCL11B, BCL2A1, BCR, BCS1L, BHLHE40, BHMT2, BMP7, BSG, BTG3, BUB1, C1QTNF6, C1S, C1orf210, C3, CA12, CABLES1, CACNB2, CAMKMT, CAMSAP2, CAP2, CAPG, CARS1, CBX3, CCDC6, CCL26, CCND2, CCNG1, CCNH, CCNT1, CCR1, CD44, CD48, CD6, CD72, CD83, CD9, CDC6, CDO1, CDV3, CEBPD, CEL, CERS4, CFLAR, CHAF1A, CHD4, CIAO1, CIC, CIITA, CILK1, CISD1, CKLF, CLOCK, CNBP, CNOT9, CNPY2, COL14A1, COPA, COQ4, CP, CPVL, CRKL, CSGALNACT2, CSRNP3, CSRP2, CTBS, CTNND2, CYBC1, DAAM1, DCTD, DDX11, DDX19A, DEGS2, DGAT1, DGLUCY, DHX34, DKC1, DLGAP5, DMD, DNAJB7, DNAJB9, DNPH1, DSCAM, DUSP4, EBF3, EDNRB, EEF1B2, EGLN3, EHF, EID2, EIF2B4, ELL3, EMC1, ENO3, ENOPH1, ENPEP, ENSA, EPB41L4A, EPDR1, EPHA3, ETHE1, ETV4, EVA1A, EXOSC5, EXT1, EYA1, EYA2, FADS1, FAP, FBL, FBLN5, FBP1, FBXO32, FBXO46, FEM1B, FERMT1, FGFR1, FGG, FLCN, FLRT3, FOSL2, FOXJ3, FURIN, FZD10, FZD2, GALNT16, GBP3, GCDH, GDE1, GFM1, GH1, GJA10, GKAP1, GLMN, GLRB, GMNN, GNAO1, GNB4, GPAM, GPR176, GRHL2, GRTP1, GSN, GSTA3, GTF2I, GTF3C1, GTF3C4, GTSE1, GUCY1A1, H2AC6, H3C14, H4C14, HACE1, HADH, HAGHL, HBEGF, HCCS, HECTD3, HESX1, HLA-C, HLA-G, HMGCR, HNRNPA3, HOMER2, HOXA9, HPS4, HSP90AB1, HSPA8, IDE, IFI35, IGFBP7, IGFLR1, IKZF1, IL1RAP, IL23A, IL26, IL2RG, IL6R, IMP3, INPP1, INSL4, INSR, IPMK, IRF1, IRF8, IRGM, ITM2A, IZUMO3, JUN, KALRN, KCNJ15, KCNMA1, KHDRBS2, KIF20A, KIF2A, KIR2DL1, KLF8, KNTC1, KPNA2, KRIT1, LAMA2, LAMA5, LECT2, LHFPL2, LMNB1, LPAR2, LPIN1, LRP12, LRRC15, LRRTM2, LTF, LUC7L2, MAD1L1, MAGED1, MALT1, MAN2A1, MAP2K5, MAP3K19, MAP3K7, MAP4, MAPK10, MAPK8IP1, MAPT, MC2R, MCAM, MDH1, MED17, MED31, MEF2C, MELK, MET, METTL21A, MFAP2, MITF, MLC1, MLF2, MMP10, MMP9, MPC2, MREG, MSH3, MTARC2, MYBL2, MYF6, MYLK, MYO9B, MYOF, NADK2, NAGPA, NAMPT, NAV3, NBL1, NCBP2, NCOA1, NDUFA6, NDUFAF3, NDUFC1, NEURL1, NEUROG2, NFKBIA, NINJ1, NIPA1, NKAIN3, NMT1, NOMO2, NOPCHAP1, NPEPPS, NPTX1, NR4A2, NRG1, NSF, NSMCE2, NUP188, NUP205, NUP214, NUP58, NUP88, NUP93, OMP, OPTN, OR1K1, OR4D5, OR4X1, OR8U3, OSGIN1, OTUB1, PAICS, PAK5, PALLD, PANX1, PAPPA, PARP14, PAX2, PBK, PCDHGC3, PCLAF, PCLO, PCSK5, PDCD1LG2, PDGFB, PDK4, PELI1, PEX11A, PEX7, PGAM1, PGK1, PGLYRP4, PGM1, PHACTR2, PIAS1, PIGQ, PIK3C2B, PIK3R2, PITPNC1, PKDREJ, PKMYT1, PLAA, PLEKHS1, POFUT1, POLD2, POLG, POLR3G, PON3, POPDC3, POU2AF1, PPCS, PPP3CC, PPT1, PRELP, PRKCB, PRMT2, PROM2, PRR11, PRSS35, PSMA1, PSMA2, PSMB7, PSPH, PTCRA, PTGER3, PTPN21, PTPRN2, PUDP, QSOX2, RAB31, RAB35, RAD21, RAD51, RAD51AP1, RADX, RAP1GAP, RAP1GAP2, RAP2C, RASGRP3, RASSF8, RCCD1, RHOBTB1, RIN1, RIPOR1, RND1, RPGRIP1, RPL12, RPL13A, RPL27A, RPL35A, RPS11, RPS6KC1, RPS9, RSAD1, RSAD2, RUNX2, S100B, SAP30, SAR1B, SATB1, SEC14L1, SECTM1, SEMA6A, SEMA6D, SERPINB3, SETDB1, SFTPC, SH3PXD2B, SH3TC2, SHC1, SIGLEC6, SIRPA, SLC15A2, SLC16A1, SLC19A1, SLC22A5, SLC2A10, SLC30A4, SLC30A5, SLC35B1, SLC37A4, SLC46A2, SLC5A4, SLC66A2, SLCO4C1, SMTN, SOCS2, SOWAHC, SOX9, SPART, SPI1, SPTLC1, SRP54, SRPK2, SSX1, ST8SIA1, STAG2, STC2, SURF2, SUSD3, SYNJ2BP, SYNPO2, TAF1B, TBC1D10A, TBX1, TBX3, TEAD4, TENT4B, TFEC, TGFBR1, TGFBR3, THBD, TIMM13, TIMM29, TIMM8A, TLE4, TLK1, TLR3, TLR4, TM4SF1, TMCO4, TMEM181, TMEM9B, TNF, TNFAIP2, TNFRSF10B, TNFRSF12A, TNPO1, TOP1, TOP1MT, TPST2, TRAF3IP3, TRAF4, TRIM16, TRMO, TRMT6, TRNP1, TRO, TRPC3, TTC3, TUBB4B, TUBGCP4, UBA52, UBE2L6, UBR5, UBR7, UNC119, UTP14A, VPS53, WNK1, WSCD1, ZCRB1, ZFP57, ZMYND8, ZNF14, ZNF211, ZNF239, ZNF354A, ZNF385D, ZNF395, ZNF571, ZNF704, ZWINT

Column: 1476-4598-12-70-S6.xlsx-c2_all_v3_1_symbols_7ARACNE_FAe-Unnamed_203
Genes (516): ABL2, ACSL4, ACTN4, ADAM28, ADAMTS3, ADARB1, ADGRA2, ADGRF4, ADGRG5, ADK, AFG2B, AHSA1, AK2, AKT3, AKTIP, ALAS1, AMDHD2, AMHR2, ANGPTL2, ANK2, ANKLE2, ANKRA2, ANKRD6, ANPEP, ANXA10, AQP6, ARAP2, ARB2A, AREG, ARF4, ARFGEF3, ARHGAP19, ARHGEF2, ARL6IP1, ARMC1, ASAP1, ASB11, ASB13, ASGR2, ATP2A1, ATP4A, ATP5F1B, ATP6V0E1, ATR, AURKB, B2M, B3GALT1, B3GALT2, B3GNT2, BAZ1A, BCAP31, BCL2, BET1L, BHLHE40, BIRC5, BMX, BOLA2, BPHL, BRD3, BTBD2, BTBD3, BTBD9, BTD, BTK, CACHD1, CACNA2D2, CADM1, CADPS2, CALHM2, CAMK2D, CAPN10, CAPN13, CAPN2, CAPN3, CARM1, CAT, CBX1, CBX4, CBX5, CCAR1, CCL20, CCL8, CCNT2, CCPG1, CDC42, CDK4, CDK6, CDK8, CENPA, CENPN, CETN3, CFAP206, CFH, CHADL, CHAMP1, CHEK1, CHMP1B, CHRM1, CIRBP, CKS2, CLCF1, CLEC10A, CLINT1, CLU, CNNM3, CNOT2, COA6, COL15A1, COL4A2, COPB2, COPG1, COQ8A, COX5A, COX7B2, CPD, CPOX, CPSF1, CPSF6, CRABP2, CRY1, CRYM, CXCL16, CXCL5, CYB5A, CYCS, CYP4A11, CYSRT1, DCTN4, DEPTOR, DGKD, DHCR24, DHFR, DKC1, DNAJA1, DNM2, DNMT1, DOK5, DRAM1, DUT, DYNC2I2, DZIP3, EDIL3, EIF3C, ELAVL2, ELOVL5, EML3, ENPP1, EPB42, EPS8, ERBIN, ERGIC3, ERLIN2, EXO1, EXTL3, FABP7, FAM53B, FBXW2, FCAR, FCN3, FECH, FGFR2, FHL1, FKBP1A, FMO1, FMR1, FNBP1L, FNDC1, FNTB, FOS, FOSL1, FOXD3, FSCN1, G0S2, G6PC3, GADD45A, GALNT11, GALNT14, GALR3, GAPDH, GARIN5A, GATA3, GBP2, GCNT2, GEM, GFUS, GLUD1, GNAS, GNG12, GNG8, GPD2, GPR12, GPR4, GPR6, GPRC5C, GRHL1, GRIK5, GSDMB, GSTA1, GTF2A2, GTPBP3, GYPB, H1-0, H3-3B, H3C10, H3C7, H4C1, HACE1, HASPIN, HBP1, HCCS, HDLBP, HERC3, HGF, HILPDA, HIPK2, HIVEP2, HK2, HLA-DPA1, HMGA2, HMGB2, HMGCS1, HNRNPH3, HOXB5, HOXD1, IFNW1, IGDCC3, IGF2, IGF2BP3, IGSF1, IGSF11, IKBKB, IL1A, IL6R, IL7, ILDR1, INO80D, IRAG1, IRAK2, ITGAX, ITGB2, ITGB3BP, ITGB4, JMJD6, JOSD1, KANK1, KANK4, KAZALD1, KCNN4, KCTD15, KDM6B, KGD4, KIF3C, KIF5C, KIFBP, KIR2DL2, KLC1, KLHL22, KLHL42, KLK8, KNSTRN, L3MBTL1, LAMB1, LDLRAD4, LEF1, LEFTY2, LGR5, LIN7B, LINGO1, LPCAT3, LPL, LPXN, LSM2, LYPD3, LYPLA2, LYRM1, LYSMD2, MAOB, MAP10, MAP2K3, MAPK1, MAPK13, MC3R, MCM3, MCM7, MCM8, MCMBP, MED11, MED13L, MEF2A, MET, MGST1, MMP1, MMP11, MNAT1, MON1B, MOSPD2, MPDZ, MRPS25, MSN, MSX1, MT1B, MT1HL1, MTDH, MTF1, MTMR1, MTR, MYBL1, MYL9, MYLIP, MYO10, MYO1B, MZT2A, NAGLU, NARF, NDRG2, NEDD4L, NEK2, NELL1, NINJ2, NONO, NOP10, NOP2, NR6A1, NUFIP1, NUP58, OPN4, OR2B2, OR4D5, OR5D13, OR5M3, OR6Q1, ORC6, ORM1, OSMR, OSR1, P2RY14, PAPPA, PAPSS1, PAX8, PCDH7, PCK1, PCYT1B, PDLIM2, PEA15, PEX13, PEX16, PHKA2, PKD2L1, PKMYT1, PLA2R1, PLAGL1, PLAUR, PLCB3, PLIN3, PLP2, PLPP5, POM121, PORCN, PPM1H, PPM1L, PPP1R13L, PPT2, PRKRA, PSMA2, PSMD12, PSMD14, PTGES, PTGR3, PTGS2, PTPRD, PTPRE, PTPRK, PTTG1, PXMP4, PYHIN1, RAB15, RAB2A, RABEPK, RAC1, RAD51AP1, RAD54L, RALGPS1, RANBP2, RAPGEF5, RARS2, RASSF4, RB1, RBM14, RECQL5, RFTN1, RFTN2, RGS2, RHAG, RIDA, RIMS3, RNASE2, RNF151, RNF25, RNGTT, ROM1, RPL39, RPS12, RPS19, RRP1B, RSPO1, RUSC1, S100A12, SACK1G, SAR1B, SARS2, SAYSD1, SCHIP1, SCNN1A, SCT, SDC4, SEC23A, SEC62, SERINC3, SERPINA5, SERPINF1, SESN2, SFPQ, SGTA, SHFL, SIAH2, SLC12A2, SLC15A3, SLC16A7, SLC1A6, SLC22A23, SLC2A1, SLC41A1, SLC44A4, SLC5A6, SLC5A7, SLC66A3, SLC67A1, SLC6A3, SLC9A4, SLCO3A1, SMIM8, SMPDL3B, SMS, SNRPG, SOCS6, SORBS1, SORL1, SOS2, SOX11, SOX2, SPHK1, SPON1, SRP9, SRSF7, ST6GALNAC5, ST8SIA2, STAP2, STAT1, STAT5B, STK10, STK24, STOML1, SUZ12, SYT17, TAGLN, TANC2, TBC1D22B, TDP2, TEAD1, TESPA1, TFE3, TFRC, TGFBR2, TGOLN2, THUMPD2, TLE6, TMEM167A, TMEM41A, TMEM67, TMEM70, TNNI2, TNRC6C, TOP1, TPM3, TRA2B, TRPC4, TRPC6, TSGA10, TSPO, TSR1, TTC3, UBE2K, UGCG, UGP2, UIMC1, USP1, USP13, USP47, VAMP4, VCAM1, VPS37C, WDR12, WDR74, WFS1, XBP1, ZC3H12A, ZHX2, ZMYND11, ZNF185, ZNF331, ZNF385A, ZNF407, ZNF790, ZNF804A, ZNF852, ZWINT
